Gene lists read by software from the paper's tables and supplementary files (Rummagene). Names were converted to human gene symbols, whatever the organism studied; row order is not kept.

Genes (5): C4A, C5, C7, C6, CD6
Column: 41393_2022_Article_871.nxml--SCI
Caption: A Consumer Advisory Group was established comprising people with SCI (Table **2**)  Consumer Advisory Group membersT10C6C5C4C7T12

Paper: PMC9802020
